Paper: PMC6280762
Source: Rummagene, which extracts columns of genes from supplementary tables. Genes are given as human symbols even where the study used another organism, and not in the table's order.

Column: supp_gr.239186.118_Supplemental_Table_S3.xlsx-Table_of_prioritized_calls-Gene
Caption: Supplemental Material
Genes (40): PIK3CA, NOTCH2, FGFR2, MDH1, ERBB2, GAPDH, RPL13A, BRAF, ZBTB16, CSF1R, TP53, EGFR, APC, NF1, PTPN11, PTEN, MET, LRP5, CBL, RHO, SOS1, MAP2K1, KRAS, MED12, NOTCH3, AKT3, TGFBR2, RAF1, ABL1, EZH2, NOTCH1, FGFR1, ALK, HRAS, MAP2K2, BFSP2, ATP1A3, TP63, RET, FGFR3

Column: supp_gr.239186.118_Supplemental_Table_S6.xlsx-I_RainDance_primers-Gene
Caption: Supplemental Material
Genes (71): KAT6B, RALB, ZBTB16, RET, VHL, COX15, RAF1, SOS1, SETBP1, PIK3CA, ERBB2, MECP2, APC, BFSP1, GNAS, KIT, FGFR3, AKT1, IDH1, CHIC1, CTNNB1, NOTCH3, EZH2, PTPN11, CSF1R, BFSP2, ALK, PTEN, CBL, ABL1, TP53, KRAS, FBN1, SMAD4, BRAF, MED12, MAP2K2, SKI, DNMT3A, PIK3R2, ACVR1, SHOC2, KIF22, LRP5, EGFR, NOTCH1, GAPDH, PDGFRA, TP63, NRAS, ATP1A3, HMBS, MDH1, TGFBR2, HRAS, IDH2, TGFBR1, MET, FGFR1, JAK2, MIP, NOTCH2, NF1, MTOR, FGFR2, MAP2K1, FLT3, RHO, AKT3, AKT2, RPL13A

Column: supp_gr.239186.118_Supplemental_Table_S6.xlsx-II_Validation_primers-Gene
Caption: Supplemental Material
Genes (28): TGFBR2, MDH1, ZBTB16, NOTCH3, KRAS, MED12, MAP2K2, NOTCH1, GAPDH, CSF1R, LRP5, APC, ALK, MAP2K1, RAF1, PTEN, PTPN11, AKT3, BRAF, TP53, TP63, ABL1, CBL, NF1, FGFR2, FGFR1, FGFR3, SOS1

Column: supp_gr.239186.118_Supplemental_Table_S6.xlsx-III_Validation_smMIPs-Gene
Caption: Supplemental Material
Genes (7): FGFR2, PTPN11, BRAF, CBL, KRAS, RAF1, APC

Column: supp_gr.239186.118_Supplemental_Table_S4.xlsx-Calls_in_replicated_samples-Gene
Caption: Supplemental Material
Genes (10): FGFR2, ZBTB16, PIK3CA, BRAF, CBL, PTPN11, TP53, AKT3, SOS1, MAP2K2

Column: supp_gr.239186.118_Supplemental_Table_S2.xlsx-Median_coverage_per_amplicon-Gene
Caption: Supplemental Material
Genes (70): TGFBR2, NOTCH1, RAF1, BFSP2, AKT3, PIK3R2, MIP, FGFR2, MED12, JAK2, FGFR1, HRAS, AKT1, PTPN11, CSF1R, KIF22, BRAF, EZH2, SHOC2, PIK3CA, MET, ABL1, HMBS, NOTCH3, ALK, MDH1, NF1, APC, MECP2, SMAD4, ZBTB16, DNMT3A, ACVR1, ERBB2, KRAS, RALB, EGFR, COX15, PTEN, NOTCH2, GNAS, PDGFRA, SETBP1, CBL, TGFBR1, LRP5, TP53, SOS1, SKI, CTNNB1, KAT6B, FGFR3, ATP1A3, BFSP1, IDH2, RHO, CHIC1, IDH1, NRAS, RPL13A, TP63, KIT, MAP2K2, AKT2, MAP2K1, VHL, RET, FLT3, GAPDH, FBN1
